Paper: PMC2396658
Source: Rummagene, which extracts columns of genes from supplementary tables. Genes are given as human symbols even where the study used another organism, and not in the table's order.

Column: 1471-2199-9-46.nxml--Gene_Symbol; 1471-2199-9-46.nxml--Gene_Symbo
Caption: 1. The efficiency plots for each of the candidate genes were found to have r**2**  Efficiency data for candidate reference genesUBCYWHAZRP IIHMBSTBPB2MGAPDHSDHA
Genes (7): HMBS, SDHA, TBP, GAPDH, UBC, YWHAZ, B2M
